Paper: PMC11574388
Source: Rummagene, which extracts columns of genes from supplementary tables. Genes are given as human symbols even where the study used another organism, and not in the table's order.

Column: mjae021.nxml-Table_2-Designation
Genes (8): CCT6A, COL1A1, FN1, GAPDH, HK2, LDHA, SLC2A1, VHL
